Gene lists read by software from the paper's tables and supplementary files (Rummagene). Names were converted to human gene symbols, whatever the organism studied; row order is not kept.

Genes (3): CES3 CES4A CES5A
Column: ott-12-1007.nxml--Value
Caption: Analysis results from ROC curveLowCES3CES4CES5CES6CES7CES8CES9

Paper: PMC6362924
